Paper: PMC9126984
Gene lists read by software from the paper's tables and supplementary files (Rummagene). Names were converted to human gene symbols, whatever the organism studied; row order is not kept.

Column: main.nxml--Gene
Caption: then intersected with DEmRNAs obtained previously (Fig. 2B). Finally, 9 apoptosis-associated DEmRNAs were identified (**Table 1**)  The apoptosis-associated DEmRNAs in GSE21257CD14CD2GNA15HSPB1IER3IFNGR1IGFBP6IL1BPEA15
Genes (9): CD14, CD2, GNA15, HSPB1, IER3, IFNGR1, IGFBP6, IL1B, PEA15
